Source: Rummagene, which extracts columns of genes from supplementary tables. Genes are given as human symbols even where the study used another organism, and not in the table's order.

Genes (35): CLCN6 FES INSR CASZ1 SLC4A7 CTNNA3 NPPA ZNF831 ATP2B1 CSK NPR3 NT5C2 ATXN2 SOX6 MSRA LSP1 SH2B3 CCN3 MECOM NOS3 CNNM2 HFE CYP17A1 LMAN1L CACNB2 MTHFR NOX4 ULK4 SDCCAG8 RGL3 SLC39A8 ARHGAP42 GOSR2 KCNK3 CABCOCO1
Column: 40246_2023_Article_565.nxml-Table_2-Gene_Symbol

Genes (35): WNT2B FURIN COL21A1 CFDP1 AGT CUX2 PDE1A MYH6 SLC24A3 ADRB1 CDH13 LRRC10B SLC14A2 PLEKHA7 AS3MT SWAP70 ESR1 CAPZA1 PINX1 COX14 SIPA1 PLEKHG1 FTO PLCE1 FGD5 FGF5 CDK6 HOXC4 TRAPPC9 DOT1L GUCY1A1 ST7L ZFAT ARHGAP24 PAX2
Column: 40246_2023_Article_565.nxml-Table_2-Gene_Symbol_1

Genes (33): PHACTR1 PFKM CEP164 ADAMTS8 NAA25 UGT2A1 PTPN11 EBF1 EBF2 NMT1 SBF2 FN1 PDILT ZNF318 HOXC6 C1orf167 VARS1 ANK2 JCAD TNNT3 DBH MBD5 SCAMP2 SUGCT XKR6 FBN2 ARVCF CACNA1D PRDM6 VAC14 CERS5 ABHD17C BORCS7
Column: 40246_2023_Article_565.nxml-Table_2-Gene_Symbol_2

Genes (23): NR3C1 AKT1 PARP1 MDM2 UBB STUB1 SMAD3 HIF1A ABL1 JUN TP53 MYC UBC UBE2I BRCA1 EGFR ESR1 SRC SP1 IKBKG TRAF6 EP300 GRB2
Column: 40246_2023_Article_565.nxml-Table_3-Entry_Name

Genes (23): KAT2B H2AX IKBKB ERBB2 KAT5 CDK1 TLE5 FYN CALM1 CALM2 HDAC4 CUL1 TRAF2 PML STAT3 HDAC2 CDKN2A RAF1 SMAD2 HDAC5 NPM1 RB1 CALM3
Column: 40246_2023_Article_565.nxml-Table_3-Entry_Name_1

Genes (23): ACTB BTRC TRIM28 PCNA KDM1A LRRK2 PPARG LNX1 GSK3B NCOR2 SCNM1 LATS2 NFKBIA SUMO1 MAPT SIN3A NEDD4 PTEN DDB1 HDAC6 DISC1 UBE3A XRCC6
Column: 40246_2023_Article_565.nxml-Table_3-Entry_Name_2

Genes (26): STUB1 HIF1A NPM1 GRB2 CALM3 JUN SRC SP1 EP300 MYC ACTB UBB UBC AKT1 ERBB2 CALM1 IKBKG INSR PLCG1 TRAF6 PARP1 SMAD2 CDKN2A CALM2 EGFR BRCA1
Column: 40246_2023_Article_565.nxml-Table_4-Entry_Name

Genes (32): FHL2 ERBB3 PPP1CA FZR1 CDK6 CRKL KIT FGFR4 FLNA STK11 XRCC5 HDAC2 SNAI1 DISC1 HSPB1 ARRB2 FGFR1 CSK IGF1R EPHA2 PPP1R3A TRIM28 IRS1 AURKA SUMO2 RB1 IKBKE LCK HGS PCNA LYN CDC37
Column: 40246_2023_Article_565.nxml-Table_4-Entry_Name_1

Genes (30): HNRNPC RACK1 DHX9 HTT HSPB8 CBX8 NOS1 CDK7 LMNA PTPRJ POLR2A HNF4A HNRNPU ARRB1 TNIK TERF1 E2F1 NOS3 CHEK2 FKBP4 ADRB2 FGFR2 TSC1 ACTN2 PRMT1 EZH2 FOS PPP2R1A RARA COPS5
Column: 40246_2023_Article_565.nxml-Table_4-Entry_Name_2

Genes (24): VAC14 SH2B3 SOX10 MECOM SIAH1 DOT1L CBY1 KCNK3 FN1 RAD51 LNX1 PTPA ERBIN KSR1 PPIB FBXO7 LASP1 PDE1A HFE APC PRDM6 ALYREF LRRK1 FES
Column: 40246_2023_Article_565.nxml-Table_4-Entry_Name_3

Genes (23): PINX1 MYH6 SRSF2 ATXN2 ADRB1 KLK6 ARF1 GOSR2 MAPK1 CCN2 CFDP1 MBD5 NMT1 PAX2 PDGFA STX1A ULK4 ANK2 EBF1 MAGI1 TNNT3 SKIL LSP1
Column: 40246_2023_Article_565.nxml-Table_4-Entry_Name_4

Genes (24): NAA25 PDILT BBS2 SOX6 FURIN WNT2B RGL3 ZFAT HACD3 TULP3 FTO CUX2 FBN2 NPR3 COX14 CLCN6 EBF2 FGF5 CASZ1 CD209 PLCE1 MSRA CCN3 ERO1A
Column: 40246_2023_Article_565.nxml-Table_4-Entry_Name_5

Genes (10): INSR PTPN11 CSK FES ESR1 ATP2B1 NOS3 FN1 SH2B3 CDK6
Column: 40246_2023_Article_565.nxml-Table_5-Gene_Symbol

Genes (5): GATA4 NFATC2 EDNRA MEF2C GNA13
Column: 40246_2023_565_MOESM1_ESM.pdf-7-ADRA1A_ADRA2A

Genes (5): GTF2IRD1 ROCK1 IRAG1 PLN PRKG1
Column: 40246_2023_565_MOESM1_ESM.pdf-7-PDE5A

Genes (1163): EPC1 EHD4 JAZF1 STN1 SHB FRK TRIP12 AGBL2 CWC27 PPP3CC ARHGAP26 SLC17A6 NEDD8 GIP PTEN CYP20A1 PTCD3 PTPRN2 OR51E1 POU2F1 MYO1C TMEM108 CCDC33 CHTOP RDH10 OLA1 ACAD10 YEATS2 ASB15 STAT5B TUBD1 ATXN7 TBR1 NEK6 MSI2 MDFIC2 KIAA2013 NUP205 CEP164 IKZF2 CLEC16A SORBS1 SORBS3 SKAP1 FAM91A1 PDGFC RAC1 NRXN1 LIG3 PLCB1 BANP RELA NPPB CRTAC1 CAV1 ABHD17C H2AC6 NCOR2 MKRN2 ADAMTS7 FAT3 TEX14 ACTA2 FRMD3 TMBIM1 REXO1 HOXC4 CPEB4 ADAMTS3 ZC2HC1C SNRNP70 HGFAC FER PBX3 UBE4A HLA-DPB1 RAD52 EPB41 RYK ABCC8 HOXA11 MPPED2 MCL1 ERBB4 IDH2 RBM25 PKP4 EXD1 LRIG1 GEM PLXNB2 PSMA1 TCF7L1 LEF1 STAMBPL1 ADCY9 ALOX5 BCL2L11 TRAF7 WASF2 MYRFL CCDC141 EXOC6B XKR6 CYP17A1 DYRK3 BEND7 PRKCA VMP1 C1orf21 FBN2 ZCCHC7 DPEP1 RGS6 CATSPER2 HNF1A NSD3 PPARD PRRC2A ZNF618 CCDC68 FRS2 AP3D1 TASOR2 KDM1A KDM4B PLEKHG1 TCEA2 PREX1 POC5 ADO ZCCHC2 CPLX3 ZFHX3 SOS2 CEP83 CNNM4 FBXO17 FMNL3 SLX4IP FAM186A FGF5 SLC12A9 MAPKAP1 APCDD1L CLCN6 TNKS C20orf203 FGD5 TRPC4 DDAH1 OMD ARIH2 MTNR1B NCAM1 GOSR2 RBM47 RILPL2 ITGA11 HRCT1 ACOXL PRKD3 KCNK5 ATG7 HHIPL1 KLF7 MBNL2 TET1 SEPTIN9 MLLT3 PAQR5 GNAS EYS MTF1 SKI ERCC6 C1orf167 HYDIN KIF1B CCNE1 CAMK2B CHST9 LDB1 ZFAT NME7 BZW2 WDPCP DNAJC13 THSD4 HIC1 MCF2L BMAL1 OPRM1 S100A4 GRIN2B P3H4 NFIX DCAF4 VPS54 EPC2 PHTF2 IGFBP7 STARD6 HLA-DPA1 G6PC2 PPM1J MYO6 RHCG UBE2E3 SLC35F3 RERE UNC13D ITIH1 FER1L5 USP8 PIP5K1B SLC28A1 MMP14 PRKAG2 CNTNAP5 ANKRD11 ALG9 LTBP1 APOE COBLL1 SPTBN4 POLR1A PPM1E GDF7 PSMD5 CDK17 NPR1 NFAT5 TTLL6 ATP1B3 NIN CELA2A NOX4 SLC35F1 GNB2 XPR1 DIP2B GHR ROBO1 PIK3R3 BTRC STAM2 COMT FAM167A LSM2 HTR4 TUBB1 SMCR8 TGFB2 DENND2A ZDHHC18 ZNF652 SMOC2 TP53 CHD3 PIAS1 GALK2 PTK2 FILIP1L RCC1 WT1 MAST4 HLA-DQA1 GDF10 ADAMTS8 HOXA6 SETBP1 CASZ1 PHIP SPON1 ARHGEF26 UBN1 AMH CDH20 ELAVL3 ARHGAP42 RASIP1 SPECC1 RAB31 FBF1 JCAD ST7L ULK4 SLC35E2B INTS11 TNS3 ACE PPP4R3B CFDP1 CDKN1B IFIT1 RRP15 PPP1R1C ODAD2 LACTB MUC1 LARGE1 PECAM1 HDAC4 ATF1 PIEZO2 PYY KCNQ5 MDM4 C19orf47 LRRC1 CRK IGFBP3 HAX1 SCAMP2 RPH3A NIBAN2 MEI1 ING1 KCNJ11 TMEM107 ARID1B SRCAP WHR1 MXRA7 FBXL17 ARL14EP PTPRD XRCC6 PPL RAPSN CCND2 CCDC6 MXD4 PRKG1 SWAP70 WBP1L LIN9 POP4 WNT9A CUBN YAP1 ODAD3 HDAC7 FCSK PLEKHA7 TNS2 PLEKHH1 BMP6 LRRC37A NEDD4L LPXN SF3A3 EPB41L2 SLC4A7 PLCE1 FNDC3B SLC17A1 GJC1 NRG4 POFUT3 SIK2 BCL6 RIN3 TET2 S1PR2 CSNK1G3 ITGA9 SBNO1 FAM117B EDNRA ELL ATP10A ZNF101 IP6K2 RBM6 CACNB3 IRAG1 CYTH1 FGD4 GATA2 SLC25A47 KIAA1755 HERC4 ARHGEF17 MEIS1 GARRE1 TSPAN14 BTN3A3 IL6 MORN5 TAFA2 AUTS2 NEK10 CDC42BPA CYP11B2 MEF2A SHROOM3 CDKAL1 GUCY1A1 NCOA7 KANSL1 KANK2 MLF1 GPBP1 PLCXD2 ANK3 AGT ZNF831 LRRC8C DGKH ASTN2 BRD4 SBF2 FOSL1 TRIM38 ADARB2 PKHD1 ZNF516 SEL1L3 PAX6 ZNRF3 ZFPM2 KCNK3 SLC24A3 KDM5A PGPEP1 BCAS3 PLPP3 CCN1 RALGPS1 BDH2 ULK3 CAMTA1 PDP2 KIF5B PAPPA2 QTGAL PLXDC2 MECOM FTO H4C8 DNAJC16 SMAD3 FARP2 FHL5 LSP1 FBXL13 LZIC ARHGAP27 STAT3 COX5A MAPK4 HLA-DQB2 CACNA1D VAC14 TNRC6A CLN8 LIMD1 SEMA4A TSBP1 ZFPM1 DDX5 LMTK1 TM6SF1 SVEP1 UGT2A1 ADCY3 UMODL1 CSRP3 PALLD RHOC FES RPTOR CHLSN DUSP16 ZBTB10 SYMPK BNC1 SULT1C3 SUPT16H CUX2 FAM162A MYO1E PPP2R5E SENP7 CD160 HSF2BP GPR39 PRDM16 SYT1 ZFP91 NAA25 GNA11 ANKDD1B NGF SYNPO2 CREB3L1 ARHGAP24 MAD1L1 MAP4 RGL3 EBF1 MTHFR SH3PXD2A STARD13 PDILT GPC6 INPP5B MORC3 AIG1 ODF2L CDKL1 ZBTB38 CORO7 CRADD ARID5B SORCS3 FURIN FN1 SNTG1 WDR72 THADA LCA5L LRBA VARS1 QTMAN HMGA1 HSPB7 CIT BAZ1B SIRAL2 ZSCAN2 PPCDC WWP2 ESR1 TNRC6B ICMT ARL15 HDAC9 ITGA1 TRIOBP CEP170 ELFN1 KIF26A RRAS ATXN2 IMPG1 ALMS1 ADRB1 RPP25 SGCD DCBLD1 MSRA CKAP5 GNB1 ASB3 AKAP13 BAG3 DCDC1 BNIP3L DBH ZNF638 SLC22A3 MPHOSPH9 ARAP2 TBX2 SNX19 ALDH2 PSMD11 JARID2 NFKBIA NPPA UTP25 ZBTB7A ERG BNIP1 CHMP1A ATP8B4 PRKD1 LATS2 NPR3 ATP12A ADK TRPM7 UHRF1 ANKRD13A FBXL7 L2HGDH EFEMP1 FRMD4A MLIP ASB13 DNAL1 PLCB3 CNOT1 COL15A1 DENND2B TCHP RGS3 NIPSNAP2 PDE1A HIVEP3 ERAP1 PRKAG1 GABBR1 NTN4 CYP2C19 CDK6 SLC17A3 BACH1 POC1B PGBD1 RGS19 GNAO1 FAM193A ADGRL4 ZFHX4 TMEM161B SEMA4C CACNA1C ASXL3 ZNF423 OASL FAM120B IP6K1 HOMEZ KLB ARVCF ZKSCAN1 CYBRD1 DPF3 PHACTR4 PTCD2 CSK POM121C TASOR LRP1 SLC22A7 NPAS2 SLC7A2 ENPEP DEFB134 SNRNP200 WIPF1 COL4A4 DNMT3B FAM13A CADM2 MLXIP BAG6 CDC16 ZFAND2A KPNA4 SUPT6H PODXL TGFBR3 ITSN1 EHMT2 LHFPL2 DNAJC18 HIVEP2 REEP3 GIPR PDE8A CHD2 TNXB GAB2 PTPRE CABCOCO1 KAT5 CREB3L2 NDUFA2 ANGPT2 SCAF1 INS-IGF2 PINX1 SH2B3 STRN3 PROCR RORA TSNARE1 CYP1A2 EVL GPN1 BLK SCAI NRCAM CD151 GPATCH2 RERG PPP6C NHERF2 MRAS CNNM2 FNDC1 SLC2A4 DRC2 ARL3 GATAD2A TMEM219 ARHGAP25 USP50 MAP3K20 DNM2 HOXB7 FGR GLT8D1 MTAP MARK3 PNKD TBX5 HDGFL3 SOX5 CEP68 TMEM116 ZBTB20 NUDC MSH5 PAFAH1B2 PFKM DLC1 EBF2 BMPR1B GTF2B KCNJ5 TERT C14orf93 DVL1 AFAP1 MACROD2 LIN54 ARHGEF12 NOS3 HSPA12A CELF2 DNM3 GPR20 BRD1 ATP2B1 SOX6 AGPAT1 COL21A1 NUCB2 PROM1 NRG2 COL4A1 DPYSL2 VCL ZC3HC1 TPRA1 AHRR MIIP COG5 CEP120 INSR CYP51A1 EVA1C PRDM6 AKR1A1 CPS1 TSHZ2 LRRC69 HOXC6 PXMP4 PHETA1 NT5C2 MERTK ZNF521 CRTC3 PKD2L1 MET HSCB RNASEH2C BTBD3 MYO9B RNF168 POGZ CCDC30 SMOC1 L3MBTL4 ADH1B ACVR2A CRACR2B NFATC2 ADORA1 SARNP AKR1B10 KDF1 SH3TC2 VPS53 PSMG2 KCNH4 GPATCH8 QSOX1 SLC7A1 ATXN1 EML6 WDR1 NRG1 TRANK1 MICAL3 SCN10A NMU TMEM87B COL4A2 TNFRSF17 ANO1 SENP3 LRRC10B CACNB2 MAPKAPK5 PHLDB2 COX14 ATOX1 KLHL29 ATAD5 UPF3A CLPB PRPH2 WDR7 DYNLRB1 ABCA3 MKLN1 SLC8A1 CMSS1 NCALD CTBP2 RTEL1 FADS2 SLC25A26 HAUS6 CCT6A POLN CRIP3 FBXL19 SZT2 PDE3A PLCD3 THSD7B ARL17B SUGCT SIPA1 FDFT1 KCNQ2 FYN BCAR3 SLMAP INPP5A CMIP MYOCD CCN3 CHSY1 CORO2A PLEKHA1 DNAH3 SENP2 LLPH NFU1 STAU2 NUP93 CNTRL ADCY5 ZBTB41 SLC14A2 SUFU MYT1L SLC15A2 MGA SLC39A8 MFHAS1 CASQ2 KLF2 UBASH3B ESRRG TTC28 IGF1 DOT1L CDK14 TMX2 YY1 PHACTR1 TMEM255B ARHGEF3 KIF15 ZNF318 PDLIM5 MAPT HRH1 CLCNKA NCAPH HLA-B NUP160 UBE2D3 ZNF462 FNBP4 FAF1 EIF2AK4 OPRL1 INO80 ACOX1 MEF2C POLR2L PTPMT1 PXDNL LTBP2 BDNF YOD1 RSRC1 MECR LCORL HMGA2 CAPZA1 RORB PDE3B RNF130 CFAP251 FAM174A PIGL WNT2B SYNPO2L NOTCH4 TRAPPC9 RRP1B SMG6 ZNF98 MYH6 AGBL4 SLC22A5 RARRES1 HOXA3 H2BC4 RREB1 NADK ATL1 FOXC1 ANKH RBFOX1 PREX2 BICC1 PTPN11 AKT2 PDE5A NOTCH3 TOP3A PCNX3 RNASEH2B PCNX1 MPI PPP2R2D ARHGAP15 MBD5 TCF4 IRF6 UST ABCC9 C1QTNF7 TMBIM6 LIMA1 PIBF1 LMAN2L VSIG2 GNB4 PRDM11 EHBP1L1 MED13L MEF2B LRCH1 COL9A3 UMOD SACK1E DIP2A ZNF33B BCL2 GAPDHS CCKBR FGD6 CDKN1A PHC3 NUS1 CACNA2D2 EEFSEC CRB1 HTRA1 LOXL1 FHOD3 KIAA0040 SLC45A4 BORCS7 HS6ST3 SND1 SLC20A2 FAM186B CENPP MAP3K11 TNS1 KANK3 DDI2 ARMH3 APOLD1 HOXC5 RABGAP1 CLGN NREP PUF60 SLC6A6 GMDS LMO1 CERS5 RBMS3 MAPKBP1 MOV10 FAM219B GPR137B CDC123 EEPD1 TRIP6 TMEM144 XPO1 ADCY4 FBLN5 KDM2B DGKB TRHR TNFSF12 PEPD WARS1 PPT2 GTF2I SDCCAG8 JPH2 KCNB1 MAPK1 PLOD1 CD46 CHRM2 SOX7 MCC SIK3 ANKFY1 LIPA PLXNC1 PRKCE AJAP1 LAMC1 ZNF827 MIX23 AS3MT NAV1 ABCB11 CYP27A1 KCNIP3 GSDME COL6A1 OR5B12 SLC26A7 CTNNA3 SLC4A1AP CYB5B PBRM1 WDR90 BCL7C SGIP1 ZNF438 BANK1 PAX2 VTN BCKDHB SEMA3C GNG7 TCF7L2 UBE2I TRAF1 CREB1 ADGRG6 LSM1 NMT1 EMP2 GUCY1B1 ATP1B1 RP1L1 DRC3 MINDY4 B9D2 DDX19B PHF13 PHB1 CREB5 RGS7BP FBRSL1 FOSL2 TFCP2L1 APOA1 YES1 NBEAL1 ACVRL1 LMAN1L PHF21A FRYL CCDC157 CNTN5 SERPINA1 MYBPC3 CALN1 LUZP1 DACH1 GRM7 HFE C1GALT1 LRP4 COL7A1 TNNT3 RNF207 TMEM170A CLINT1 ADGRV1 CCDC197 PLK2 RAF1 UBAP1 HIBADH ADAMTSL3 SLCO3A1 PKN2 IER5L PDE11A ITGB5 RBPMS HSPA4 MYH11 GATA4 PRXL2A CDH13 EPN2 PLEC FERMT2 ZNF268 KIAA1217 GLYR1 BAHCC1 TFAP2D RCOR2 PKD1 TBXAS1 ZFP36L1 CLOCK PRELID1 NCR3LG1 RBM33 TDRD5 MCPH1 MALRD1 PBX1 KRABD3 HIPK2 EDN1 DYNC1LI2 ANK2 RGS17 NRIP1 CRHR1 SLC25A37 CTNND1
Column: 40246_2023_565_MOESM2_ESM.xlsx-Additional_File_2-Unnamed_1

Genes (1115): FOSL2 ZNF516 SLC4A7 RBMS3 SYNPO2 HTR4 SPECC1 TFAP2D LRP1 FBXL7 FGD4 SMAD3 FER TCF7L1 DGKH PDE1A RCOR2 NADK RCC1 NCOA7 TET1 DYRK3 TCEA2 CDH13 PLEKHA7 PRKCA WDR90 RP1L1 MECOM MORC3 MPPED2 SLMAP RGS7BP CLOCK PDE8A MKLN1 DDAH1 EDNRA OMD PDLIM5 KCNJ5 ALMS1 PHETA1 FILIP1L EMP2 SLC22A5 PAFAH1B2 PPP2R2D SMOC1 HIPK2 TSHZ2 EPB41 SZT2 FCSK SLC6A6 ZNF462 NFATC2 CD151 CYB5B MAP3K11 SOX5 PPARD HNF1A MXRA7 SOX6 LTBP1 SLC22A3 DPEP1 LLPH MYRFL LMAN1L BNIP3L ZFHX4 MCF2L HOXB7 ZBTB10 DNAJC13 KIAA0040 ING1 BDNF CYP51A1 SUPT6H CAMTA1 L2HGDH FBN2 NUP205 MLF1 GUCY1B1 MYOCD SF3A3 KANSL1 IP6K1 TRAF7 ZNF438 ELFN1 BTRC SLC35F1 ABCA3 TNFSF12 PSMA1 TMEM108 ALG9 INTS11 TSPAN14 GIPR MTHFR BANK1 SGIP1 FOXC1 ASXL3 CLPB NOS3 ST7L ARHGAP15 LZIC AUTS2 KIAA1755 GEM NIN AS3MT XKR6 MINDY4 EVL ZFP36L1 H2AC6 FADS2 TRHR CEP83 ANGPT2 HHIPL1 GNG7 AKR1B10 FARP2 COL15A1 NHERF2 PPP3CC MDFIC2 PHF13 ATP1B3 SLC45A4 ABCC9 ACOXL MAPKAP1 SLC25A26 POGZ SLC35E2B BDH2 LACTB KANK2 MALRD1 HMGA2 DACH1 ARL14EP RHOC RERG CCDC197 SOS2 RPP25 MEIS1 UBN1 C20orf203 MPI BACH1 PHTF2 HOXA3 POM121C PRKAG2 OASL BORCS7 SEPTIN9 GPATCH8 NAA25 BCAR3 C19orf47 PIP5K1B ARL15 FBLN5 CRACR2B UMODL1 PPCDC RRP1B ATP8B4 ZNF521 XRCC6 MAD1L1 CALN1 MSRA KRABD3 IL6 ATF1 FBXL13 ESRRG RASIP1 TOP3A RRP15 CCND2 LRRC8C MAPK1 TMBIM1 SETBP1 LSM1 EML6 PTPRE SHROOM3 AP3D1 LSP1 FAM186A CKAP5 CIT OR5B12 AJAP1 WNT9A NCALD DDX5 PRKG1 SENP3 IFIT1 MUC1 CRIP3 ZBTB7A EPB41L2 NMU NAV1 STAT3 FAM13A TRAPPC9 ZCCHC2 REEP3 WARS1 NPPA TBX2 GRIN2B EPN2 CEP68 SNTG1 SBNO1 B9D2 SH3TC2 TRIP12 MECR BCL2L11 FES WDR7 RNASEH2C LIN9 KDM1A SIK3 ENPEP KIF5B CCDC68 STAU2 MYT1L PPP6C SLC25A37 FERMT2 MYBPC3 CYP27A1 LRRC10B PRKD1 CDK14 SBF2 MSI2 ZNF318 FURIN TNRC6A ZNF423 LHFPL2 IRAG1 CDC16 CDC123 SPON1 YY1 SEMA4C CACNA2D2 ANKH PBX3 EFEMP1 CDKN1B SLC24A3 LRRC37A APOE PIAS1 MDM4 ASB15 PSMG2 NIPSNAP2 FRYL ADAMTS3 CWC27 TET2 NUDC PKD2L1 RGS3 SKI GATAD2A PTCD3 TNKS SLC39A8 COX14 NRG4 RAF1 FAM167A ZNRF3 RBM33 WWP2 LIG3 COMT ADARB2 SLC22A7 ADGRG6 GOSR2 CD46 PLEKHG1 GSDME HDAC7 GLT8D1 PRDM16 LMAN2L TBX5 FGD6 BLK MBD5 PAX6 ADCY5 CREB3L1 KCNK3 CTBP2 PALLD PPL HOXC6 OR51E1 HSPA4 POLR1A AMH QTMAN ZNF98 FBF1 PYY PRDM6 SHB KCNJ11 DNMT3B BTN3A3 POLN TNXB MPHOSPH9 ASTN2 P3H4 ERBB4 EDN1 FRMD3 CNTNAP5 TTLL6 CFAP251 EBF1 DIP2A SIPA1 GDF7 SLC17A6 LDB1 TMBIM6 FBXL19 CLGN ROBO1 LMTK1 TNS3 SLC28A1 LIN54 RABGAP1 ZNF652 SLC20A2 MAPKBP1 PLEKHH1 WDR1 BRD1 BCKDHB EYS BANP CELF2 ALDH2 ITGA1 PLOD1 ATL1 FMNL3 JPH2 MYO6 SLC2A4 ANKRD13A SLC35F3 ATP1B1 TASOR2 LCA5L TRIP6 BMPR1B ACVRL1 APOA1 PGPEP1 PKD1 HDGFL3 FRS2 ARHGAP42 GJC1 STAMBPL1 COL9A3 PLK2 TMEM116 DEFB134 SLC8A1 MORN5 DCDC1 EBF2 STARD13 PHB1 AFAP1 RARRES1 PLCE1 YEATS2 FOSL1 C1GALT1 GARRE1 XPO1 HLA-B SYT1 CCT6A ADCY4 NDUFA2 DNAJC16 KPNA4 POFUT3 FRMD4A RAC1 DCBLD1 EHD4 PIGL THADA COG5 RYK CYP2C19 CDH20 PKP4 WBP1L IKZF2 FHL5 PDE3B ADRB1 NUP93 GNA11 COL21A1 KDM4B ADGRV1 ZC2HC1C PTCD2 CSNK1G3 MYO9B KAT5 NEK6 MYH6 VTN RBPMS RBM25 PNKD ZCCHC7 EXD1 VAC14 SNRNP70 RPTOR MAP4 SORCS3 AKAP13 NME7 SLC15A2 FN1 WIPF1 TEX14 KCNK5 RSRC1 USP50 BEND7 CYP11B2 CDC42BPA SNX19 TNNT3 ARAP2 ARHGAP25 CSK NPR1 DBH BMP6 BCL7C TMEM255B GNB1 PPP2R5E STARD6 CYTH1 RRAS NRXN1 PXMP4 PROCR CCN3 NPR3 LIMA1 DPF3 CHD2 SH2B3 UNC13D MED13L DCAF4 OPRM1 FGR ITGA9 SUFU MIX23 LATS2 CHSY1 YAP1 MKRN2 INPP5A H2BC4 AGBL2 TBXAS1 COBLL1 SYNPO2L ARHGEF3 PLXDC2 TRANK1 RERE BZW2 CDK6 KCNB1 BNC1 PECAM1 ZNF831 ADAMTSL3 ODF2L CAMK2B TMEM170A KCNQ2 LEF1 FAM193A ITSN1 MXD4 PDILT BCL6 HOXA11 CRTAC1 AKT2 SARNP GHR CPLX3 SCAF1 ICMT ITGB5 ZDHHC18 CCNE1 MLIP EIF2AK4 NOX4 RGS19 MYO1C HSF2BP ZNF33B COL4A2 USP8 DNAH3 ACTA2 SLC12A9 LMO1 UGT2A1 UBE2I KIAA1217 OPRL1 CDKN1A PFKM SKAP1 NIBAN2 ZBTB20 POC1B PKN2 ACAD10 S1PR2 SVEP1 PREX2 FBRSL1 CNTRL PLXNB2 ARHGAP24 STRN3 RIN3 STAM2 MBNL2 CACNA1D ZFPM2 PBRM1 CREB1 POC5 CERS5 POU2F1 GAB2 SLC25A47 NFU1 ATP12A ERCC6 GNB2 SLC4A1AP DDI2 TNS2 UST CENPP KDM2B PSMD11 JCAD CMIP CACNA1C FGF5 PTPN11 IER5L CYBRD1 CREB3L2 GPN1 CNOT1 ACE PHF21A DENND2A MFHAS1 GNB4 CASZ1 MAST4 C1orf21 EPC2 SEMA4A GALK2 HOXA6 NPPB IP6K2 ADK PBX1 DNM3 CLCN6 GPATCH2 KANK3 RORB TP53 TRAF1 MIIP IGFBP3 TDRD5 NPAS2 GPBP1 ATAD5 PSMD5 HGFAC MERTK PTPRN2 RPH3A UHRF1 ULK4 ZNF268 ARHGEF12 ATOX1 PPP4R3B HTRA1 KLF7 CHRM2 ZFP91 C14orf93 PPM1E MTNR1B ZFPM1 STN1 ACOX1 TFCP2L1 PIBF1 TMEM87B TUBD1 CYP17A1 NUCB2 NT5C2 MTF1 TM6SF1 HDAC9 ERAP1 HRCT1 FAM219B ARID1B FAM117B KCNIP3 DNAL1 HSPA12A L3MBTL4 LOXL1 SORBS3 ASB13 CHLSN JARID2 DRC3 ANKDD1B ZFAND2A DOT1L PLCB1 PRKD3 CRTC3 MCC SLC26A7 ULK3 CCN1 ODAD2 RNF130 CDKAL1 VPS54 WASF2 NREP GPC6 RGL3 LRP4 FNBP4 MEF2C GTF2I CLCNKA TRPM7 FAF1 TCF7L2 NUS1 CEP164 CLINT1 HERC4 ZNF101 UBE2D3 SPTBN4 GMDS CORO2A ARL3 C1QTNF7 MICAL3 DPYSL2 MEF2A S100A4 CAPZA1 ARHGAP26 SNRNP200 HIC1 MEI1 ARIH2 SLC7A1 EHBP1L1 COX5A TTC28 IRF6 AIG1 ABCC8 ITIH1 NFKBIA RILPL2 ZNF618 MLLT3 SRCAP TGFBR3 AGT LRBA DVL1 SERPINA1 NCOR2 SLCO3A1 CCDC141 ADCY3 FRK HSPB7 TPRA1 LAMC1 RAPSN FBXO17 SENP7 NRIP1 COL6A1 HAUS6 ACVR2A LIMD1 INPP5B CEP120 HIBADH FAM174A FBXL17 PDGFC SIK2 ARMH3 ADO ANKFY1 INSR KDF1 EVA1C LRCH1 IGFBP7 MRAS KLB C1orf167 CREB5 CTNND1 BNIP1 COL4A4 PTK2 CSRP3 ZBTB41 FDFT1 TRIM38 REXO1 FNDC1 CNTN5 PAPPA2 FER1L5 GAPDHS TCHP LUZP1 RBM47 PCNX1 PIK3R3 BAHCC1 UBE4A CTNNA3 SMCR8 TUBB1 TRIOBP PEPD MAPKAPK5 POP4 MAP3K20 ABHD17C PALS2 VSIG2 SUGCT WNT2B QSOX1 TBR1 ZKSCAN1 MTAP BTBD3 PLCXD2 PRDM11 ATG7 SLX4IP IGF1 UBASH3B THSD4 CHST9 SWAP70 CRK CACNB3 CFDP1 TMEM107 BMAL1 SCAMP2 TNFRSF17 SUPT16H ADAMTS8 CNNM4 NFAT5 LRRC1 MET HDAC4 FAM91A1 PHLDB2 ADORA1 NEK10 ITGA11 PRKAG1 EXOC6B PLEC HAX1 LTBP2 NFIX ZBTB38 THSD7B NGF PAQR5 FAM186B SEMA3C CCDC33 HIVEP2 PLEKHA1 KDM5A PKHD1 TMX2 FYN MMP14 PGBD1 CHD3 OLA1 PTEN MOV10 SEL1L3 NMT1 RNASEH2B NRCAM RAD52 SLC17A1 TERT TASOR RAB31 EEFSEC MYO1E INO80 FTO ADCY9 HSCB RBFOX1 PIEZO2 HOXC5 NEDD4L TGFB2 SENP2 CDK17 KCNQ5 DENND2B SGCD APCDD1L RGS6 GDF10 PINX1 SYMPK ZNF638 TNS1 MGA AKR1A1 DNAJC18 ZNF827 UPF3A HOXC4 CRB1 VCL HMGA1 RORA CYP1A2 NUP160 VPS53 CCKBR RNF207 KIAA2013 RELA ARHGEF17 ATXN2 DRC2 CRADD GNAS ADH1B NCR3LG1 STAT5B DDX19B CCDC30 RGS17 PODXL GPR137B ANK3 CELA2A PPM1J UBAP1 LPXN TMEM144 SULT1C3 BAG3 EPC1 UTP25 HS6ST3 CCDC157 CACNB2 GRM7 CYP20A1 LARGE1 XPR1 CD160 IMPG1 DYNC1LI2 ZC3HC1 ADGRL4 DNM2 SMOC2 NCAPH YES1 KIF1B CHTOP SOX7 PXDNL FHOD3 ADAMTS7 SLC7A2 LIPA ODAD3 SMG6 RHCG TNRC6B LRRC69 PCNX3 PREX1 WT1 CASQ2 SACK1E PHACTR4 PDP2 PROM1 GLYR1 PLCD3 NTN4 LCORL UMOD IDH2 TMEM219 FGD5 COL7A1 UBE2E3 BCAS3 ARVCF ANKRD11 RTEL1 SIRAL2 ANO1 H4C2 PAX2 CPEB4 CATSPER2 NOTCH3 NEDD8 GPR39 NRG2 PDE5A PPP1R1C ESR1 DIP2B GIP PDE3A GTF2B WDPCP GATA4 CUX2 INS-IGF2 HFE PDE11A BCL2 NBEAL1 AGBL4 CDKL1 PRELID1 PHC3 CHMP1A CCDC6 GATA2 EEPD1 CLEC16A CUBN WDR72 FAM120B VMP1 BAZ1B BRD4 SH3PXD2A BICC1 COL4A1 PRXL2A APOLD1 PLPP3 HRH1 RDH10 TMEM161B PLCB3 CABCOCO1 KLHL29 KCNH4 POLR2L NRG1 NCAM1 ATXN1 SND1 PRPH2 YOD1 TSNARE1 MCL1 TAFA2 HIVEP3 CNNM2 RBM6 CMSS1 ERG RNF168 DYNLRB1 TRPC4 ATP2B1 FAM162A GUCY1A1 PLXNC1 GNAO1 SCN10A CAV1 RALGPS1 MARK3 ANK2 SCAI ZSCAN2 ELAVL3 KIF26A DGKB TCF4 CPS1 ZFAT JAZF1 PRKCE ABCB11 SORBS1 MAPK4 FNDC3B PHIP ZFHX3 KLF2 ATP10A SLC17A3 ELL RREB1 ARID5B MACROD2 NSD3
Column: 40246_2023_565_MOESM2_ESM.xlsx-Additional_File_2-Unnamed_2

Genes (663): IGFBP3 DOT1L AKR1A1 NGF TM6SF1 PHF13 MEF2B MYO1E PPP6C TRIM38 RRP1B TRIP6 PRDM16 DCBLD1 INPP5B DIP2A UTP25 SGIP1 SENP2 FAM167A MCF2L KLF7 NUDC SND1 NRG4 KANK2 ANKFY1 FRYL KIAA0040 SLC15A2 ANKH HOXC4 MERTK SLC25A26 FGF5 PRPH2 CYTH1 SH3TC2 ACAD10 LRP1 FER FGR ACE ADAMTS7 CRK EPN2 LRCH1 UBE2E3 HDGFL3 SLC22A5 CD151 EML6 PEPD UPF3A ZNF638 SLC2A4 BLK S1PR2 PPP1R1C JCAD SLC8A1 GNA11 ZBTB7A EPB41 DENND2A PPARD ZNF618 CCNE1 CDC123 COX5A NEK10 EVL TMEM116 MARK3 PLPP3 SIRAL2 SENP3 CLN8 C20orf203 RERE ADCY5 TTC28 MYRFL CNNM4 FRK AFAP1 RASIP1 CDC42BPA RNF207 MTHFR KANSL1 NUP160 FAM219B APOA1 CABCOCO1 NFU1 ZNF652 SLC17A3 CPEB4 MTF1 MBNL2 BORCS7 PPP2R2D ADK GNB4 DCDC1 ITGA1 HSPA4 IFIT1 CLCNKA ADAMTS3 SORBS3 ZDHHC18 MAD1L1 VTN MYH11 SKAP1 ANKDD1B MLIP NPPA ATF1 SGCD PLEKHA1 PGPEP1 CEP83 PAQR5 CDC16 FOSL2 SMCR8 ZCCHC2 CACNB3 WBP1L RHOC ATP10A CFDP1 CDK14 STN1 OLA1 ADO HSPA12A BMP6 PHIP ADORA1 PIGL JAZF1 LTBP2 FGD4 KDM5A LEF1 ALDH2 PKD2L1 PREX1 PDE11A FAM120B GABBR1 NMT1 CLOCK GDF7 POLR2L MEI1 PDE5A ATP1B1 TMX2 LACTB SEMA4A RGS7BP ZFAT CACNA1D KLF2 PLEKHA7 WDR90 WASF2 TNS3 WDR1 RPP25 CASQ2 KIF26A ADCY4 MAPKAPK5 SCAI IP6K2 BCL7C ERAP1 AGPAT1 ZSCAN2 ESR1 NOTCH4 NCR3LG1 UBE2I GPC6 COX14 ERG PXMP4 PDE1A PDP2 ALMS1 GPN1 FAM162A HFE NME7 TRAF1 KCNK5 TAFA2 CNTRL ZNF318 ZNF438 MEIS1 DNAL1 ANKRD11 ARIH2 LMTK1 SPON1 MGA ASXL3 ATG7 AKAP13 WNT2B LTBP1 SCAMP2 LIMD1 NEDD4L TRPM7 CEP164 WDPCP ACVRL1 PREX2 PNKD PRKD3 GPR137B CERS5 WWP2 RARRES1 ERBB4 TMEM170A BICC1 SENP7 RGS3 KANK3 HOXA3 CPLX3 ADCY9 MPI TNNT3 SNX19 RP1L1 LCA5L BAZ1B CUBN PPCDC MAP4 ITGA9 FBF1 CSNK1G3 DRC2 BRD4 HLA-DPA1 PSMD11 SLC20A2 ZFPM2 XKR6 GUCY1A1 BNC1 DNMT3B FAM174A MAPKAP1 GATAD2A TNFRSF17 CENPP SLC17A1 SKI ZBTB38 UST KDM2B MICAL3 PSMG2 REEP3 PALLD NDUFA2 NIPSNAP2 BAHCC1 HOXC6 ASB15 TOP3A FHL5 TCEA2 GUCY1B1 CCND2 MDM4 RTEL1 BMAL1 SMOC2 MPHOSPH9 ZC2HC1C TEX14 LSP1 ADGRG6 CATSPER2 LMAN2L LMO1 ARL17B GRM7 QSOX1 PROM1 LRRC10B EHD4 MCC AKR1B10 CHLSN THSD4 ARID5B DNAJC16 KCNK3 HSPB7 CREB5 BRD1 ZNF462 TNFSF12 CCDC157 POM121C NUCB2 ODF2L GALK2 COL15A1 LSM1 CAPZA1 SZT2 LOXL1 CRTC3 FAM117B VSIG2 FAM193A HIBADH ZFPM1 RALGPS1 RRP15 SWAP70 TRIP12 RYK POLN ARHGEF17 PLEC TSNARE1 ARL14EP ELL CCT6A DUSP16 CNNM2 ASB13 IGFBP7 ZFHX4 HDAC7 TMBIM6 DRC3 CEP120 SLC4A7 CMIP ARHGAP24 ZNF827 COL21A1 REXO1 ELFN1 HAUS6 FGD5 UBAP1 NADK SBF2 GSDME ARL3 OPRL1 ALOX5 PLCE1 FTO MSRA GAB2 MYO9B LCORL DNM2 GNAO1 PPP3CC FURIN AGT TRIOBP NAA25 ABCC8 C19orf47 COL4A4 STAM2 ARHGEF26 ANKRD13A PIP5K1B SLC26A7 DEFB134 BAG6 FES CADM2 ZFAND2A CLEC16A STARD6 FBLN5 VCL CCN3 CYP51A1 SLC35F3 AS3MT MAPK1 CDH13 OR51E1 RIN3 BZW2 DDI2 INTS11 PDE8A ADCY3 ZFP91 RDH10 SEPTIN9 CRIP3 CYBRD1 LRBA HHIPL1 NT5C2 SLC7A1 WIPF1 FGD6 ATP2B1 LAMC1 HIVEP3 FBXO17 TNKS TCF7L1 ST7L CFAP251 HOMEZ VPS53 BCKDHB SLC22A3 DDX5 C1orf21 STARD13 APOLD1 KCNJ5 TP53 NSD3 HS6ST3 NBEAL1 SCN10A RAF1 PCNX1 UBE2D3 EPB41L2 BMPR1B BCL2 NAV1 TMEM87B CACNA2D2 ARVCF CRTAC1 NRG1 ARHGAP27 ACVR2A RNASEH2B CAV1 CNOT1 PTCD2 RSRC1 AMH COL6A1 SPECC1 ZKSCAN1 SACK1E NREP POFUT3 DPF3 OMD DNAJC18 UBASH3B EMP2 ULK4 PPM1E MAPK4 FADS2 MAP3K11 SMOC1 ZNF516 SDCCAG8 KLB PHACTR1 CCDC6 PROCR INPP5A PSMD5 YAP1 APCDD1L B9D2 GOSR2 NFAT5 COL9A3 GATA4 POC5 UMODL1 RABGAP1 RGS6 SLC4A1AP AGBL2 WT1 TCF7L2 LUZP1 RNASEH2C PKP4 PDGFC C1QTNF7 ENPEP SLC12A9 MET TMEM107 DENND2B BNIP1 YEATS2 SLC6A6 ADAMTS8 CHD2 MAST4 FERMT2 ITGB5 ARHGAP42 LRRC69 DCAF4 PTK2 MFHAS1 PDE3A ACOX1 MRAS JARID2 KCNIP3 STAMBPL1 PRXL2A TASOR CELA2A TRANK1 GLYR1 ITSN1 DNAJC13 SLC25A37 ABCC9 GPR39 G6PC2 KPNA4 SLC24A3 PIAS1 MTAP NCAM1 TPRA1 SHROOM3 EIF2AK4 CEP68 DVL1 CDKL1 BDNF PLXNB2 ING1 BTBD3 MORC3 SF3A3 MAPT ARHGAP25 SMAD3 RNF130 FBXL7 EXOC6B SIK2 NUP93 KIF5B INSR BCAR3 LIG3 ABCA3 CAMTA1 RAPSN UBN1 TNS2 CCDC141 EVA1C SPTBN4 GARRE1 PLEKHH1 ANGPT2 PRRC2A SIPA1 MUC1 BEND7 UNC13D SYNPO2L COBLL1 MECR DPEP1 PRELID1 SOX7 PTPMT1 ABHD17C MAPKBP1 SUGCT PRDM11 NEK6 YES1 FDFT1 CSK PHACTR4 ULK3 FBN2 YOD1 C1GALT1 TBX2 MLXIP SORBS1 ARAP2 MEF2A FAM13A GTF2I SLC45A4 NRCAM FBRSL1 NPR3 CACNB2 EHBP1L1 MYO6 MLF1 KCNJ11 MSH5 FRS2 POC1B SEMA3C ADAMTSL3 MXD4 PRDM6 PBRM1 CLCN6 CEP170 CRACR2B KIF1B WDR72 MPPED2 TMBIM1 POLR1A SUFU KIF15 CCDC30 PDLIM5 ZNF268 WARS1 NUS1 MKRN2 RAD52 FNDC1 MXRA7 LIMA1 EHMT2 SOX6 SLC35F1 RGS17 HRCT1 PBX3 TSPAN14 JPH2
Column: 40246_2023_565_MOESM3_ESM.xlsx-Additional_File_3-Additional_File_3_SNP-gene_associations_supported_by_cis-eQTL_measurements_in_at_least_one_of_the_27_selected_tissues

Genes (638): NBEAL1 JAZF1 NDUFA2 ERAP1 ATP10A CCDC6 INSR PKP4 PTK2 ATG7 SMCR8 DCAF4 LRRC10B TM6SF1 ZNF827 KPNA4 PRDM11 STARD6 ZSCAN2 NRG4 CCNE1 FAM162A PEPD TNFRSF17 CRIP3 WDR72 TRAF1 SENP3 AKAP13 WDR90 ACE TCEA2 BCKDHB STARD13 SLC2A4 EVL RSRC1 TCF7L2 OMD CACNB3 SPON1 PPARD ANKFY1 PRDM16 PLEC PDE5A ANKRD11 MYO1E ENPEP PPP6C STAMBPL1 CDC123 LRRC69 AGBL2 WNT2B SLC8A1 DENND2A NUCB2 RNASEH2B BORCS7 ZBTB38 MPI ZBTB7A POFUT3 INPP5A CCDC30 PPP2R2D FBF1 FBLN5 ATF1 MET FADS2 LUZP1 ZKSCAN1 CHD2 FAM13A BLK LSM1 SGCD FHL5 YAP1 EXOC6B SLC26A7 CPEB4 SCAMP2 ING1 LCA5L UBE2E3 XKR6 CLEC16A NPR3 NFU1 SLC17A3 CUBN MEF2A ABCC8 NIPSNAP2 LIMD1 ZCCHC2 GALK2 AFAP1 RDH10 APOLD1 LIMA1 DNAJC18 YOD1 ARHGAP42 TRIP6 ASXL3 EPB41L2 TRIM38 ULK4 TRIP12 RYK KIAA0040 WDR1 PRELID1 TCF7L1 RAPSN UST SLC22A3 CCT6A GRM7 AMH MDM4 CPLX3 CRTAC1 HDGFL3 SIK2 TOP3A ADGRG6 HDAC7 BMPR1B GPC6 LSP1 TNS3 KCNJ11 GNAO1 ZFHX4 MERTK JPH2 NAV1 NGF WIPF1 UBN1 DDI2 CNNM4 RASIP1 NEK6 KDM2B HIVEP3 MAPK1 RGS7BP DENND2B HRCT1 JCAD GNA11 FDFT1 FGR RARRES1 PLPP3 SIPA1 ANKRD13A BTBD3 CRTC3 KIF1B PCNX1 DNAL1 HSPA12A KLB MAST4 CLOCK KANSL1 VPS53 SPECC1 BEND7 CHLSN ABCC9 COX5A GUCY1A1 AKR1B10 RGS6 CAV1 SUGCT HFE POLR1A ZNF438 SLC45A4 PHACTR4 CACNA1D MCC SGIP1 PSMD11 UTP25 GNB4 TNFSF12 C19orf47 CEP164 SLC22A5 INTS11 LRBA MLIP FAM174A PDP2 PKD2L1 MICAL3 SHROOM3 PLEKHA1 CDC16 NFAT5 ATP1B1 PRPH2 SWAP70 BICC1 MAPK4 NSD3 MBNL2 MYRFL PRKD3 ADORA1 TSPAN14 MAD1L1 REXO1 TAFA2 PRXL2A MRAS CNOT1 POLR2L CDKL1 SLC4A1AP AKR1A1 FRYL DRC3 KLF7 CERS5 WWP2 POM121C KCNK3 DVL1 GOSR2 IFIT1 TBX2 SENP7 CYBRD1 LACTB GPN1 NPPA SYNPO2L UBAP1 PLEKHA7 YEATS2 DNAJC16 ZNF462 PHF13 CACNB2 CACNA2D2 MARK3 SUFU CELA2A C1GALT1 STAM2 NME7 CEP120 PAQR5 BMP6 CAPZA1 INPP5B CCDC157 WDPCP CEP83 PDE8A UBE2I EVA1C MAPKAP1 STN1 ADO CMIP ARVCF CSK BNC1 CLCN6 DDX5 RP1L1 UBE2D3 EHD4 OLA1 CCND2 SOX7 POC1B TMBIM6 FGD5 CABCOCO1 ANGPT2 MUC1 ADAMTS3 ZC2HC1C GPR137B TMEM87B ZNF318 RPP25 AS3MT ASB13 ADAMTS8 ARAP2 TPRA1 LIG3 TNS2 EML6 SACK1E PNKD BAZ1B NCR3LG1 TMEM170A RRP15 MGA GUCY1B1 ADK PXMP4 SCN10A ATP2B1 NAA25 PRDM6 ADAMTSL3 MPPED2 CSNK1G3 MSRA FERMT2 CASQ2 ZFAT ADCY4 TNKS ZFPM1 CNNM2 SLC15A2 GLYR1 ZDHHC18 KLF2 ERBB4 RERE RGS3 DRC2 SEPTIN9 SEMA3C MTHFR NRG1 IGFBP7 PROCR MEIS1 ZNF516 UBASH3B ITSN1 PALS2 LRP1 TTC28 DCBLD1 ZNF652 PPM1E ZFP91 COL4A4 EMP2 IP6K2 MFHAS1 BZW2 CCN3 PREX1 EHBP1L1 GTF2I HSPA4 KDM5A PDGFC ST7L CDH13 SENP2 ZFAND2A SCAI ZNF618 LOXL1 CYP51A1 FES FBN2 SORBS1 TMBIM1 ITGB5 PBX3 TNNT3 C1orf21 OR51E1 HOXA3 C1QTNF7 DPF3 RNASEH2C MAP4 CAMTA1 NUP160 SKAP1 PGPEP1 SORBS3 PDE3A WASF2 PHIP CENPP HOXC4 B9D2 TASOR SZT2 PSMG2 PLCE1 ULK3 IGFBP3 ITGA9 ARHGAP25 CFDP1 SLC7A1 HAUS6 ADCY9 PBRM1 CEP68 OPRL1 VSIG2 PPP3CC SBF2 PTCD2 ARID5B ERG ZNF638 RNF130 ABCA3 CNTRL HS6ST3 ZFPM2 MXRA7 YES1 NADK ITGA1 COL6A1 BNIP1 TSNARE1 BCL7C GAB2 BCAR3 GATA4 TRPM7 DEFB134 ANKH CATSPER2 SNX19 DNMT3B SLC17A1 MXD4 MAP3K11 KANK2 TMX2 EPN2 RGS17 TP53 FRS2 PLXNB2 FAM193A KIF5B HSPB7 TMEM107 NMT1 KCNIP3 PIP5K1B PALLD GATAD2A ABHD17C SF3A3 WBP1L CDC42BPA FBRSL1 RRP1B DNAJC13 JARID2 ARHGEF17 GPR39 FAM167A UNC13D SLC4A7 NREP COL9A3 RHOC ELL THSD4 MCF2L KCNK5 SLC12A9 C20orf203 BRD4 FBXO17 LCORL PPP1R1C MYO9B FURIN FAM117B ACAD10 APCDD1L LEF1 SIRAL2 GARRE1 SLC35F3 NEK10 TRIOBP LAMC1 SMOC2 BDNF SLC6A6 FAM219B RIN3 KANK3 FRK CD151 LTBP2 QSOX1 RNF207 LRCH1 MPHOSPH9 LMAN2L ADAMTS7 BCL2 EIF2AK4 FBXL7 COBLL1 CYTH1 FTO DNM2 MEI1 RABGAP1 FGD6 SLC20A2 MECR CREB5 LTBP1 ZNF268 ASB15 WT1 SND1 UPF3A APOA1 SLC25A37 LMTK1 PIAS1 KCNJ5 EPB41 MYO6 CDK14 PDLIM5 ANKDD1B MKRN2 CRACR2B COX14 RAD52 PREX2 POLN RAF1 TEX14 RALGPS1 COL15A1 LMO1 TMEM116 MTAP GSDME HIBADH ADCY3 SOX6 ARIH2 PDE1A SKI HHIPL1 REEP3 PDE11A ARL14EP FNDC1 CRK FOSL2 ARL3 MAPKBP1 ACVR2A PPCDC GDF7 S1PR2 FGD4 VTN SLC25A26 BRD1 PLEKHH1 PSMD5 PROM1 ELFN1 ALMS1 DCDC1 COL21A1 SLC24A3 NUS1 NCAM1 TRANK1 SLC35F1 UMODL1 SH3TC2 CCDC141 SPTBN4 AGT MLF1 NRCAM NT5C2 PIGL ACOX1 ARHGAP24 FAM120B WARS1 FER BAHCC1 DPEP1 MORC3 NUDC KIF26A RTEL1 HOXC6 MTF1 MAPKAPK5 CFAP251 ESR1 ALDH2 CLCNKA SMAD3 SMOC1 NEDD4L SEMA4A DOT1L VCL ACVRL1 NUP93 BMAL1 ADCY5 POC5 FGF5 ODF2L DIP2A
Column: 40246_2023_565_MOESM3_ESM.xlsx-Additional_File_3-Unnamed_2

Paper: PMC11465932
